Paper: PMC9510453
Source: Rummagene, which extracts columns of genes from supplementary tables. Genes are given as human symbols even where the study used another organism, and not in the table's order.

Column: 330_2022_9134_MOESM1_ESM.xlsx-Sheet1-Unnamed_8
Caption: patients (mean age, 63 years ± 11 [standard deviation]) were included in this study (**Supplementary Material**)  (XLSX 15 kb)
Genes (5): LBR GLS2 GDA TCFL5 SMN1
